Paper: PMC3459422 (part 4 of 8)
Source: Rummagene, which extracts columns of genes from supplementary tables. Genes are given as human symbols even where the study used another organism, and not in the table's order.

Column: gmb-35-3-693-suppl1.xls-genes_differential_expressed-Unnamed_43
Caption: derived from the same laboratory and donor animals of the same sex (Table 1). **Table S1 (Supplementary material)**
Genes (2235): IRF6, DNAJC24, WDFY2, PRKAA2, GCNT2, DPYSL5, TMEM168, ABCC4, PPHLN1, RESF1, TWF1, SC5D, KDM4B, NDUFAF4, TFE3, PLAU, PLA2G6, PATJ, C12orf76, MDM2, CPD, CHURC1, CDK13, ICAM3, ATP1B1, CLPTM1, CARNMT1, CABP1, SRGAP1, TRPC4, AKT1S1, TRIML2, RBL2, PHF19, ALDH1L2, CELF1, NODAL, RLN2, BAZ1B, COX15, FBXO28, HPS3, LSS, ZNF519, CCDC186, MBD1, COL5A2, NOL8, P4HA2, XRCC5, THNSL1, CCDC191, PHACTR2, GRIN2A, GALNT4, TNKS2, ATRNL1, ASXL1, RIGI, RNF26, CLOCK, PICALM, TRIM4, ATF7IP2, LMO3, KBTBD8, PLAAT3, KATNAL2, LYSMD2, TCERG1, GON4L, MIOS, ZNF43, SCRN3, NPEPL1, TTYH1, TTC39C, RPS27L, TRIM56, SAMD1, YTHDC1, ATAD2, OR7D2, LRRIQ3, IRX1, MALSU1, LPP, AMPH, STRN4, DNAJC15, PABPC1L, EHMT2, PLCB1, ZNF578, MFAP3, WAC, QSER1, ME1, AGPAT3, TLNRD1, PCSK5, IL1A, PROCR, KLHDC10, LARP1, GADD45B, COL1A2, RSPO3, DCAF16, EXOC5, DEPDC1, OSBP, HIF3A, PIK3C2A, GLYR1, PFKFB4, MTHFSD, SIX3, MLXIP, PRNP, REEP3, CDH26, LRP8, CC2D2A, NF1, STX17, RBFOX1, GPATCH8, ARHGEF11, CHD2, SPIN3, SP140L, CSNK2A1, DIAPH2, NSMAF, PPP3R1, ERI3, CAT, REEP6, VIPAS39, TCF3, C1QTNF3, MTA1, SNTB2, ZBTB33, RIF1, C4orf33, STAG2, MAGOHB, ZMYND12, MED13L, NRG1, SRSF1, SF3B1, LONRF2, ARHGEF7, TM6SF1, DAB2, BUB1, NAV1, ZNF667, C2orf80, EPB41, PDK2, PKNOX2, SLC25A44, PAK4, SHISA3, GPM6A, CHRNA3, ZFP28, RANBP2, HEATR1, ZEB1, CASP8, NHLH2, EFEMP1, RFX3, PRKCSH, CMIP, UPK1A, BFSP1, SYT4, TEX14, ITCH, AGAP3, RET, TNFAIP6, HMGA1, KIF21A, PCDH17, PWWP3B, G6PC3, H1-10, SFT2D3, USP25, GNA12, DPPA5, SUSD4, COL6A2, PPIG, TMX3, ARF3, FGFR3, IRAG1, AADAT, TBC1D8, GPAM, MAPK13, MCM8, PLEKHH1, EXOSC1, ZKSCAN8, ILRUN, DCAF12L1, FKBP5, TFRC, PTGR3, GRPEL2, DTX3, ESS2, GLDC, NR2F2, PXK, ZNF19, KHDC4, PRELP, ZNF827, SYT6, EEF1D, PPDPF, ZFP36L2, KPNA4, CADM2, ZNF83, ZNF560, EPHX2, NOP16, RBP7, LGI1, HDIP1, MXI1, ASMTL, CEP85L, PTPRN2, AFF4, EPHA4, LTB, SQSTM1, FNIP1, CKAP5, TCEAL7, STK33, NBPF3, RYBP, PARP12, SERPINA1, BBLN, GATM, NUCB1, H3C2, CLDN11, MCAM, ABHD12B, PARD6B, TRPM7, LAMP5, EIF1AY, SMYD2, BCOR, WDR6, KLF8, ZNF558, EPRS1, MGAT4C, SLC35G2, NR2C1, IGF2R, H2AC8, TMEM259, ESCO1, CXCL6, B3GNT7, HAS2, KLHL4, EIF3C, RAB29, CSRNP3, KICS2, C5orf24, TAF1B, ENPP1, ZBTB16, IGF1R, CLDN7, SCAF11, KCTD15, FAHD1, CRYZ, MYL7, PTCD3, ZNF514, TGS1, LRRN3, FOXD1, LMAN1, ELP4, ZNF146, SCAMP1, TRIP10, ZFY, NEFH, GAS1, CISD1, RHOU, PLEKHB2, NFKBIZ, IFITM3, TRIM25, WDR54, ZBTB10, L1CAM, PTCD2, P3H2, GSTT1, ZNF644, ING3, ZNF662, NOTCH3, GLT8D2, SF3A1, SRY, TPM2, DCAF15, ZYG11B, SPAG4, DHFR, TMEM132B, LRCH3, SUN1, PPFIBP2, SIPA1L3, RABGAP1L, LRFN5, NRTN, CNOT9, SEMA3F, DYNC1LI2, SPART, TRAF3, PIK3AP1, PAMR1, SDHAF4, TNFRSF8, TFPI2, TRAPPC10, HERC5, TBX15, RPUSD3, DOCK7, MCOLN3, ITGB5, TAB2, OSBPL8, GALK2, TRPS1, APPL2, UBE3C, ENPEP, STX3, PAPOLG, ZBTB20, TBCD, STC2, ZFAND2A, GNA13, OPRK1, ANKRD28, PRXL2C, SPEN, TAOK1, AHCTF1, PXDN, CER1, TMOD3, HLA-B, ZBTB2, SMAD5, SEMG1, MTNAP1, AP3B1, C18orf54, PPA2, MTHFD2L, SEMA6B, GDPD1, YBX3, FLOT2, ZBTB35, RAB3B, USP42, SRSF3, MAP4K4, PJVK, GSPT1, AOX1, ELOVL6, TNRC6C, MAFB, ST6GAL1, RBM14, DYNC1H1, PRPF39, FXYD6, TRIM59, CYB5R3, RERE, USP51, SLC4A11, SKP2, H1-5, GAL, AK7, PYGM, KAT6B, EPHB1, PPP3CA, SLC22A15, CNIH3, CYCS, CES1, FKBP1A, PARP14, FGFR2, CYP1B1, SLC2A6, TYW3, PARM1, RRM1, BPNT1, FOXL2, GATAD2A, HIC2, FCF1, VASH2, COL12A1, GPRC5C, CHCHD2, EFNA5, USP5, SORBS3, PPP1R3C, GLMN, HDGFL3, SLC22A3, ZNF677, PKP2, DALRD3, B4GALT6, TOX3, HEY2, TEP1, STON2, YTHDF3, PPP1R10, CXCL2, FGFR1, BCAT1, SLC25A24, TAP1, CERT1, DUSP5, BBS9, GIGYF2, USP13, TYRO3, GNA14, BAG5, MSANTD2, TGIF2, SNX13, CD83, NSMCE1, ZNF678, LARP4, PRKACB, CNOT3, DICER1, ARID1A, FAM120A, SALL4, LRRC37A2, BSG, MRPL43, FEZF2, CCNG2, FXR1, DFFA, ATP2A2, TPM1, PKN1, PCSK1, APCDD1, USP34, MACROH2A1, GFM1, GRHL2, FBN2, TTN, ABHD6, FNBP4, H4C11, LARP6, USF1, YBEY, TBC1D22B, FOXP1, CDK18, PRICKLE1, GAP43, STAMBPL1, GULP1, RBPMS, FOS, ARMH4, OLIG3, SLC38A4, TUT7, GNG8, S100A4, ZFHX3, EXOSC3, HAPLN1, RBBP9, CENPI, NHSL1, DSTYK, BRCA2, CCNT2, USP33, ATG13, IKBIP, G3BP1, FOXN3, CCDC171, TOP3A, GXYLT2, ZIC1, PLEC, MLH3, EPB41L4B, COXFA4L2, VHL, RBIS, PDP1, CROT, UTP23, TOMM40L, TF, ZNF292, IGFBP7, ENPP2, OSGEPL1, DHX35, RBM47, GALNT3, CTDSPL2, NFYA, METTL1, SLC44A2, TRIQK, DRC8, NMT2, TSC22D1, FAT4, SALL1, SKIC3, VGLL3, MTMR3, PDGFC, SMAD9, MMP16, NUMA1, ZNF442, ACBD5, KLHL2, SREK1IP1, SMC3, MLLT3, PCDHB10, AGFG1, EMC7, TRRAP, EDIL3, ABR, CCNE2, NUP58, LYAR, S100A11, KLHL27, MAP4, THBS1, COMT, TCIM, EXD2, ANXA1, CADPS, PGK1, ERAP1, REEP1, GLIPR1, ZC3H18, CHDH, ETV6, ZC3H11A, USP53, FBXO9, MBOAT1, SPTBN1, SLC1A1, NETO2, ZNF81, RDX, MLEC, COL21A1, GRPR, IKZF2, PRUNE1, ZNF770, COX6A1, ECT2, PDLIM3, BDNF, ZMYM3, CCAR2, ZNF675, RABEP1, ZBTB38, IL15, CDC42SE1, PCDHB5, CDK17, EPPK1, WDR4, SENP1, MAP4K5, SERPINE1, LMBR1, AP2A1, CPEB2, NPPB, BARD1, CDH11, SMARCD1, SLC5A3, PSMG4, MATR3, TRMT6, SMARCC1, CDC42EP5, PLAGL1, TBL1X, ASXL2, SOX11, MAFG, CDKN1A, HNRNPA2B1, PSEN2, TMEM87B, PDK1, C5, LRRC34, FGF11, MRPS25, TNC, UBN1, MXRA5, DUSP4, SLC18A2, CRABP2, TTLL1, PLK4, TGFB1I1, LSM14B, SRSF11, CASP3, MAPK10, ZNF630, SYTL5, EXOSC4, ARHGAP35, CUX1, FRS2, SETD5, THSD7A, SBNO1, IKBKB, USP9Y, SFXN5, ITGA2B, HP1BP3, UTRN, ZNF518B, AXIN2, SYNC, KLHDC3, GSK3B, SLC4A2, ATP5IF1, EMILIN3, ADAMTS16, ASTE1, PRUNE2, PDE3A, LRRFIP1, TNPO3, GOPC, GEMIN8, VPS41, TMCC3, CRKL, ZNF652, NFE2L2, MBD5, RUNDC3B, SGCB, PKNOX1, SSBP3, ASPM, PSIP1, LRRC58, B3GALNT1, PGBD3, RAVER1, PTPRD, SLC7A11, TRIB2, ETV1, EIF2S1, PRKD1, TAC3, LRRC41, SRRM1, ZNF695, ELK3, H2BC12L, POMGNT1, KDR, SCARB2, INPP5A, TAF1D, PHLDB3, LIG3, WNK1, RRP1B, TOB2, S100A6, FRYL, TNFRSF19, CCL2, PIF1, OS9, CCDC18, MTSS2, CCDC124, SPG7, PPP2R1A, ACTG2, DGKI, TP53, FBXL20, TRNT1, ZC3HAV1, DHX34, RBL1, TEAD1, SLC12A2, LHX2, NSD3, COL6A1, ATXN1, ZC3H6, PDYN, RPL37A, ERBB3, SCYL2, SCD, ARIH2, EME2, ATP11C, SLC35A2, OGA, EIF2AK2, ARRDC3, NCKAP1, RGS7, RAB12, TRIM6, ATF2, DDX17, DGAT2, AMFR, NFAT5, LMO1, MIA3, PIK3R1, THADA, MSX2, KLHL28, TLE1, RBM17, GAS2L3, GTPBP1, TAC1, H2BC9, DLX6, ACTRT3, FRZB, CALN1, RNF6, SLC2A12, NIPAL2, BCL11A, TRO, PGGHG, CXCL8, ASB7, NKTR, NFIB, KRABD5, BOD1L1, MAP3K2, CAPRIN1, ZMAT4, STK38, TMED4, SRSF6, PENK, CBL, TLE3, R3HCC1L, CDC42BPA, PEX19, CTSZ, NQO1, SLC2A4RG, STX16, SCD5, TCF4, MPC1, ARID2, FHOD3, CREB1, ZNF483, CNN1, RASGRP2, SATB2, SKIL, BNC2, GNAQ, ATP1B3, KLHL23, TMCC1, STRN3, ACOT8, ALDH6A1, EIF4G1, TULP4, ZFPM1, SRSF5, NUP98, U2SURP, TRUB1, CLDN6, EPHX1, KBTBD4, RCAN1, GNG11, C6orf141, MYO10, SRGAP2C, MGA, ANXA3, MAGEA12, CDC5L, FOXC1, SPRED1, WASL, SLC2A13, E2F8, DOCK4, ANAPC5, ZNF681, DNAAF3, VAMP8, S100PBP, ADGRL3, SLC16A10, HINT1, QTMAN, FGD4, GDF3, CLDN23, TTC3, RP9, PGGT1B, TLCD1, STC1, PTPN14, CDC50B, RPL37, CLK4, RBM22, TXN, EML4, GIPC2, PREPL, VCL, PHTF2, SSH1, BLTP1, CELF2, COQ8A, ABHD14B, ALYREF, BLOC1S6, STMN4, ELAVL4, DUSP6, STOM, POU3F1, PPIC, COL4A6, CHM, TLE4, ANKRD36B, ID4, MTAP, NEK2, MOV10, UBR1, CALCB, TUBGCP3, AFDN, SEC22B, UBAP2L, FZD2, TTLL5, UTP20, ZNF90, ZDHHC13, CRIM1, IL11, RPL38, SMIM3, TAF5L, IGSF10, HAUS2, HOXC6, ARGLU1, HERC4, ATP8B3, ZNF317, P4HB, AP2M1, RAP1GDS1, SHISA2, TMEM54, MRS2, KIF5C, ZBED1, PALD1, IFIT1, DTX3L, TMED5, ARHGAP21, BRD10, CALB2, GFPT1, PLK1, DOCK5, FKBP8, RPRD1A, UTY, FOSL2, MARVELD3, PMF1, MFN1, NONO, PRPF6, CPT1A, MAML2, PAWR, EHMT1, L1TD1, C19orf33, TFPI, VIPR2, BAALC, FAM227B, TRIM38, NUP160, TRABD, RND3, REPIN1, SFSWAP, SPAG9, TRIB1, ALPK3, RPS6KA6, IL27RA, RSBN1, TAF6, GLS, DKK1, KDM6A, AREG, NR2F1, GLUL, DNAI4, H2AX, TMTC2, ELMO2, IPO8, HSF1, PARVA, ZFHX4, CXCL5, SLC12A1, IGIP, SSTR2, ZNF814, LRRC61, TBC1D5, MDM4, ACTR2, FZD5, DNMT3A, IGF2BP2, TSHZ1, AFG2B, NEDD4, ARRB1, PDZD2, HELZ, MED31, MLLT10, MSH6, CEPT1, CARF, EFCAB7, SEMA3A, PTBP1, IREB2, RIT1, ATP6V1A, IRF3, GLB1L3, SUPT16H, RAP2C, LIMA1, RPRM, GTF2A2, LHX8, ZNF248, ZNF680, ARAP2, WDR59, LRRC4B, MAP2K6, MOCOS, MYCN, NEDD1, NHLRC2, CELF5, MAGEA3, MACROD1, NRP2, CDIN1, TRIM28, WSB1, POLR3G, TP53I11, CRMP1, SLC7A8, MFNG, PSMB8, ZNF280D, SLC38A6, TERF2, RHEBL1, DRC11, HELLS, ZMYND11, CYLD, DDIT4, FAM13A, TAB3, MACC1, ATXN7, NEBL, C6orf62, MED12, CALR, C1orf21, ATRX, IFNGR1, ZDHHC11, TCF7L2, GGA2, PRR14, SKIDA1, MCCC2, CXCL3, PKM, ECPAS, ILF3, PCIF1, PAQR8, USO1, ZNF397, SRPK2, TMEM33, DCAF7, TES, ZC3H7B, GNS, MFAP3L, MIPOL1, AFG3L2, RBM26, PBRM1, ZNF493, ZNF426, DACT1, SUSD5, YME1L1, PDGFB, COL9A3, FAS, ANXA11, FAF1, TAGLN, CD46, ANGPT1, SNX27, LIPE, ZDHHC2, ATP1A2, ZIC5, METTL16, HACD1, FANCI, ATP11A, GPR85, GTF2I, PRR16, EXPH5, TOP3B, KPNA5, HS6ST2, APLP1, ZNF286A, TPR, DAZL, SOS1, RGMA, CCDC169, RPAIN, NSUN7, RASSF8, RYR3, ACTC1, MED1, CREBRF, CDT1, CTNND1, MAP2, CDKL3, TAF9B, SPINK5, CLIP1, TMSB4Y, NAA40, FEZ1, WDR45, JADE1, CD300A, DNAJA4, APLP2, CDK8, ABCC5, BTG1, KDM6B, ARHGAP19, FAR1, PRR14L, TIGAR, BCLAF1, TUSC2, TOB1, GGA1, SLAIN2, COL2A1, FJX1, SLC39A6, STK4, TRIM2, KLF6, CEP350, FZD1, DIDO1, RAD51C, MTCL2, TMEM9B, SLC7A1, SLCO4C1, ALG13, SH2D2A, TFAP2A, HM13, IL17RB, PRELID3B, CTNNA1, DTNA, MARCKS, NAIP, SUPT6H, ZNF333, SLC35A3, P4HA1, ZNF625, ETS1, SLC26A2, ZEB2, NCOA2, CEP135, MAP2K3, UBE4B, SFRP1, PXN, SLC4A8, H2BC5, HLA-E, IER3IP1, EVI5L, ENC1, ACAD10, PRAC1, SOCS2, GRAMD2B, LEPR, KMT2A, ZNF569, BAG1, SLC39A14, CH25H, FOXH1, TRA2A, RICTOR, TMEM97, CDK6, LIMS1, PSMD7, SEC61A1, NR4A2, EXOC4, WDR5B, DSEL, SLC7A5, ZNF763, BCL6, SLC39A11, NMD3, ZBTB44, GTF3C3, INHBA, UXS1, VWCE, EIF4EBP2, TSPYL5, DNAAF9, RNASEL, ZNF160, ASPH, CUL4B, EIF4B, UGCG, TMEM267, ZFP2, DCUN1D1, OGDH, RALGPS2, ZFP36L1, NABP1, SLU7, SFN, CACNA2D1, PRMT2IP, RAD21, NAA15, C1QTNF4, SEC14L4, MAB21L2, PAG1, F3, BEX5, SPTAN1, NAPB, SYNJ2BP, INPP1, EGLN1, LEFTY1, PTK2, DCP2, FRAS1, FHL1, FSCN1, ZFYVE1, HSPA4, EGF, CACNA1A, RUSF1, USP10, ISYNA1, CCDC6, MEF2A, ZFP42, SH3GLB2, FOXQ1, LOXL2, DDX6, FLRT3, GPC3, CABIN1, ZNF549, B3GLCT, ZKSCAN1, AGBL5, STON1, ERICH5, C14orf132, C5orf22, DST, RFLNB, CDK5RAP2, HMX2, SNRPB2, ITPRIPL2, HIPK3, SP3, COCH, RNF38, NMT1, PGPEP1, MRPS15, MRPL30, CADM1, MGMT, CTNNB1, RTN4RL2, WWP2, WSB2, RNF213, NOCT, TACC1, WBP2, CACNA2D3, TRAF4, OSBPL10, WDR43, VPS36, TCEAL2, SBF2, ZNF521, VMA21, BEND5, COX5B, DLX5, PXMP4, VIRMA, PHF12, GSTT2, CD276, CLINT1, MPHOSPH9, FOXG1, ZNF148, RBP1, CNKSR2, PURA, CLASP1, TRIM5, OSTM1, HIP1, PROS1, MTMR1, SETBP1, ITGA6, NLRP7, NR1D2, NRCAM, TAGLN2, SRPRB, CREB5, SF3B4, MB, CNOT4, GEN1, PSPC1, NUFIP2, NUTF2, ZNF85, RCN1, LNPK, DACH1, OTUB2, MARF1, KLF11, RLN1, AKT3, PRKRIP1, KRAS, ALPL, PDZD4, RDM1, TRAPPC13, PIK3CB, CHAC2, BNIP3, XRN2, ANKRD11, AKIRIN2, PROX1, GNG12, FAM111B, CDH1, NR6A1, GRM3, CITED2, PI4K2A, DLG1, ERBB2, CALD1, THAP2, MTCP1, EWSR1, C3, ANKRD1, TRIO, SAMD4B, OSTF1, NUCKS1, SOX1, AP3D1, WDR48, DDX11, KDM5D, NCAN, BMAL2, SEMA4G, UTP25, LMLN, GTPBP2, CDC50A, CRLS1, PSMB4, DLK1, RBM25, SFPQ, MAT2A, CFL1, NOS1, ARLN, BACH2, PABPN1, BMP2K, CRABP1, UBXN4, POLR3B, LRP12, CDC27, SLCO1A2, TMEFF2, MAPKAPK3, GREM1, FOXJ3, ATP6V1C1, POT1, TMEM43, ZNF12, MSANTD4, DCLK1, IL6R, SH2B3, ROCK2, TOX4, TANC1, KDSR, RPUSD4, CEP295, CANX, PLEKHA1, NEB, CDC23, ZDHHC23, STRAP, FIZ1, PHF6, TMTC3, PABPC4L, ZFYVE9, PTBP3, DGCR8, PTEN, FYN, MAMDC2, NRK, TRIM11, ZNF117, JADE2, CPEB4, PRTG, TRIM23, PSME3, TMEM200B, UQCC1, APOA1, NTS, PDLIM5, EEIG2, FAM120AOS, PEG10, SLC22A23, ATP6V0A1, MAGEH1, WNK3, H4C2, POLK, ERICH1, ZBED5, IGSF5, ARRB2, NXT2, FAM222B, HIGD1A, ZNF665, RPAP3, GSTCD, ABCG2, ZBTB7A, MDH1B, SETD4, PDE4B, ZNF440, PWWP2A, CNTNAP2, CMTM4, ARK2C, PLAA, ATP8B1, GPALPP1, MAP3K7, VCF2, PLEKHB1, THRAP3, DCTN1, CCDC88A, HHIP, CDK19, EGR1, MBTPS1, SF3A2, TNFSF11, BACH1, PIP5K1A, EOMES, CPNE8, PKDCC, COL3A1, MAGI1, ELL2, GATA6, HSP90AB1, PKIB, RARG, NUP214, SGMS2, IGSF1, CLYBL, BIVM, GPRC5B, GFM2, GALNT1, HYI, LRIG2, NFE2L3, API5, CDC42EP3, ADGRL1, ZNF254, MAPK14, NABP2, FAM76B, RASAL2, SREK1, FGFR1OP2, BRI3BP, ARMC8, DDX3Y, TMEM106B, PGAP1, USP49, HYCC1, LMO4, RC3H2, HLA-C, EML6, ANKRD10, HNRNPD, ELK4, C16orf54, COPG1, NRXN1, SYNJ2, ZFP69B, NEK9, TUSC1, CDC42, GSTO1, DISP1, SMARCA4, ACTA1, JMJD1C, BANF1, KLF3, JUND, SLC41A2, RHEB, RPA1, GABARAPL1, CFAP96, FOLR1, CD44, NSD2, GLRX2, ESRRG, TOP1, YOD1, ZNF512B, PRAF2, BRAP, TEAD2, FAM162A, SEMA6A, MPZL1, ARPC4, ZMYM2, UGT8, GJB2, CPNE3, RRP12, ARSG, CHUK, FA2H, SLC30A9, NIBAN1, DBT, AGO3, USP47, AKAP13, SLC16A14, DDX25, XPO7, TIPRL, SGK3, TSLIG2, TMT1A, AGO1, EPHA3, TBC1D24, CDC40, MFN2, SAMD12, APOBEC3F, BCL2L13, NMI, EEF1E1, GALE, ZDHHC21, PTPRG, KLHL22, ABLIM1, HHLA1, VWDE, TMEM187, SEMA6D, RPL13, HESX1, ZNF551, STX5, LGR4, CERS6, SIRT4, ZCCHC7, ATL2, PHF3, TFAM, GALC, ATP6V0E1, LARS1, SERPINB9, RNGTT, IGF2BP3, PTGIS, ZNF257, CDV3, SORT1, JAG1, HNRNPL, CLCN3, TMPO, PEX39, ZNF235, COG3, SORL1, RAPGEF5, CNOT1, SLC18B1, SOD2, ZNF510, COPA, TAF1, CLN8, PSPH, CHD6, TRAF7, BOLA2, LRP6, PRRC2C, GREB1L, EPM2AIP1, TEAD4, RXRB, DPPA2, NRIP1, CAPN6, GOSR2, SLC2A3, ARL17B, PHLDA2, RAC3, THBS3, DCX, GTPBP8, GPSM2, SPATA6, MPP1, KIN, MAZ, EXOC6, DNAJC1, SLC4A7, TMEM192, CLIP3, KCNN3, DNAJC3, LRAT, FNDC3B, FOXO3, WDR72, DDX42, ANK2, SOX3, PLPP3, RFX4, DENND1A, TNFRSF10A, SLC6A6, AKR1C3, ALDH1A3, RAB27A, TMTC1, PDE7A, BTBD8, YWHAE, H3C7, BEND6, FABP5, PSD3, CDC14A, RPS4Y1, CTNND2, MX2, NNAT, GABRA5, NEMP1, PEX14, RTP1, XPNPEP3, PCGF1, RASEF, MIER3, SCIN, MYSM1, RNF144B, GLUD1, EPHA7, TNRC6B, POU3F2, BAZ2A, SLC25A36, VAC14, ULK4, LRSAM1, PPP1R16A, PTGS1, FAM162B, SLC39A8, SP1, PAPPA, NSD1, RHBDD3, ZNF862, CRYZL1, NAMPT, FUBP1, ZNF711, CAMK1D, SLC25A16, DPPA3, LPIN1, LRRC4C, TTYH2, OXCT1, SSBP2, SAMD4A, WBP11, GSTO2, TGFBR1, TRAPPC1, SPRYD7, CAB39, SLC16A3, WLS, GTF3C2, MIA2, SNRPA1, PAX6, ESF1, GATA3, SMAD7, UBXN7, H1-2, PAFAH1B1, CBX3, HECTD1, HAS3, KDM5B, AMMECR1, DCUN1D4, BOC, MAP1B, DNAL1, LEFTY2, UNK, SLC20A1, SOX2, PRDM14, GLCCI1, NREP, DAPK1, THY1, LY6E, CNOT2, EFNB2, PLCD1, RBM33, NCOA5, SECISBP2L, SPATA18, PRP4K, MED18, UCHL1, ARHGAP6, ELFN2, VCAN, TM9SF3, STXBP1, CAV1, EOGT, CCDC177, VPS35, PLCD3, CBX5, ANKRD12, USP30, GPR87, PLCL2, ERC1, TSHZ3, PLEKHA8, VPS26C, ZNF614, TOE1, WSCD2, AJAP1, GALP, MKLN1, MMAA, ARAF, SVIL, LPAR1, SPG11, ARHGAP15, TNFRSF10D, FERMT2, GPC6, TASOR2, SPAG1, ZNF518A, TRMT1L, TMEM87A, TIMP3, TAP2, USP48, LCA5, NES, MAP9, MCL1, CREBZF, NLGN4Y, CASP2, ARX, TIRAP, FAM3B, TXNIP, INHBE, SERPINB6, PTGR1, IFRD1, NQO2, SLC29A1, CSPP1, SCAF4, PTPN11, LMCD1, CYP2S1, DHX9, RBM5, RBM24, RAMP2, DZIP3, CCND1, CASK, PPM1A, C9orf78, CFAP95, TNIK, CLIC4, VANGL1, PTGER4, LHX5, COL7A1, PRKAB2, SMARCA2, PTPN12, SLC1A6, TRHDE, ACTN3, TRPC1, ATP6V1G2, HTR7, CALU, NAPA, ZNF207, PLXNC1, GNG3, NECTIN2, DNAJC21, SLC1A3, BRD3OS, UHMK1, HINT3, RAB37, ARHGAP5, FBXW11, BBX, PRR15, CFDP1, CAPN13, HMGCS1, DESI2, CXADR, CRAT, CNNM2, LUC7L3, DYRK1A, C16orf89, AQP4, IRX4, SBNO2, PHF21B, SDK2, SOX21, EMX2, RBPMS2, MFGE8, HERC6, ALG14, GKAP1, BCL2L1, LRIG1, AP1S3, GPD2, GABBR1, TUG1, PCM1, GART, SST, SNX5, ACVR2B, DDX3X, UBN2, ATP1A3, EFR3A, RIOK3, GM2A, MANSC1, NAP1L5, JAM3, PRB1, VWF, MANEAL, MCM3AP, JCAD, CLCC1, RAB35, ERVH48-1, STAT1, SESN3, H1-0, GEM, FABP7, CTBP2, G6PD, GANAB, ZNF682, PTPN2, CHD7, PCDHGA3, E2F3, CCDC125, SMURF1, ST6GALNAC5, SLC6A15, DYNLT3, STN1, CCNJL, PPP2R3A, ANKHD1, LIX1, TBC1D16, EFNA3, SOX4, IGFBP2, SVIP, ACTA2, AGFG2, RAP2A, ARFIP1, RIMKLB, FEM1B, SOX5, SDAD1, FAM86B1, VAV2, ITPR2, IAH1, WNT3, ZNF502, ZNF343, RTN1, NBN, BDP1, KCNG3, MRPS12, USP16, HSPD1, SLC16A1, C6orf89, CCDC117, RAB8B, CD109, CXCL14, TLE2, IFT140, CYTH2, CDK16, TMEM88, PLK2, COLEC11, LNPEP, NLN, TSLIG3A, ZNF92, KITLG, PURG, ZNF395, PDK3, EIF4G3, KMT2C, DNASE1, CGNL1, DENR, SAMD13, ICE2, DCAKD, PLCH1, ZNF439, MAN1A1, FAIM, HNRNPUL1, H1-3, PRKCI, FAM20A, ACVR1B, TBC1D8B, UBA1, PCDH7, TPCN2, JAK1, ALKBH8, PAX3, TRIM22, RFC3, NLRP2, HNF4G, CHD9, ACCS, TWIST1, B3GNT2, PCBD2, PSMB9, INSIG2, MAOA, ESCO2, MED28, MYCBP2, HES4, EIF5B, ZNF322, UBE2G2, BTBD2, TENT2, MAF, GPHN, MFSD6, MTMR12, SPATS2, ARF6, SLC1A4, ALKAL2, PPM1B, GAL3ST1, ZNF548, PAK2, ABHD17B, ZDHHC20, KDM3A, ARNT, SH2B2, TET3, ALG10B, PSAP, EPHB2, RUFY2, PLPP2, FBXO38, NDUFS1, YBX2, FILIP1, ANTXR2, AGO2, ECRG4, SRRT, CEP104, SPATA17, POGLUT1, QPCT, SPP1, RPS24, PAXBP1, BAG2, FOSB, TMEM245, FGF19, CAV2, NUP133, GRIA3, LARP4B, PNPLA6, XRCC2, TSPAN18, ELAC1, KATNBL1, PDE4A, SLITRK5, SOX9, DYNC2H1, PDGFA, NASP, ESYT2, BAZ1A, CXCL1, PTPRS, USP45, EEF1A2, COBLL1, FZD8, PPP1R11, HSF2, ERLIN1, CDYL, ZNF385B, AURKC, CDH6, ZNF836, FNDC3A, SKAP2, CDKN2B, NR5A2, RO60, XKR6, HIPK1

Column: gmb-35-3-693-suppl1.xls-genes_differential_expressed-Unnamed_48
Caption: derived from the same laboratory and donor animals of the same sex (Table 1). **Table S1 (Supplementary material)**
Genes (864): IL17RB, NKAIN4, VEGFA, SKAP2, DST, TLCD5, ELF3, WNT7B, TNC, RHOB, SGPP1, TGFA, BST2, WDR33, LGALS8, PPP3CC, TMEM117, SMAD7, TMEM151B, FCAR, KRAS, GADD45B, PCDH19, SLC47A1, ADAT3, YPEL2, ARHGAP24, BACE2, RPP30, SLC46A3, FAM43A, CFAP410, TMC5, GXYLT1, PCSK1, LAMP5, LRIG3, CYP4V2, BCAP29, TRPC6, CDK5RAP2, LTB4R, S100A6, TNFSF9, LRAT, CTSO, ZNF630, DUSP1, C7orf57, CDA, PLSCR4, ZNF214, DYNLT3, BNIP2, ARRB1, FOSL1, FOXC1, LSM11, FRZB, CFAP95, WFDC5, NEDD4, TNFSF11, TACR1, POTEM, MACC1, CYP1A2, SFT2D1, ATP8B1, MT1F, NODAL, ATF3, ADM, EGR4, MITF, PLAGL1, SOHLH2, PDGFRB, PALM2AKAP2, CCKAR, SFXN3, ACE2, ABCA1, CADPS, BHLHE40, MPHOSPH9, IZUMO2, ZBTB10, DEPTOR, SLC1A1, RPS6KA2, THAP5, POM121, HSDL2, SRSF6, SYNJ2, FGF19, HBS1L, ARMH1, NKX6-3, NAALAD2, METTL27, PKIB, LDB2, FOXG1, FST, IRX5, PRKCB, ARHGEF7, PTAFR, TYW3, CXCR4, SATB2, ETNPPL, STXBP3, CCNE2, DDIT4L, TSHZ1, EDNRB, MVP, PROS1, TMEM255A, EGFL6, USP49, ATXN7L1, SP140L, SOX13, SEMA3C, CD99, MAN1C1, PCDH17, CTHRC1, ECHDC3, FBP1, ZMAT1, ST8SIA2, USP51, APOA1, HSP90B1, SMPDL3A, KLK13, POU2F1, SRSF1, SYTL5, CNTNAP2, SLC35F3, ELAVL4, NLRP7, WNT3, CRISP2, SQSTM1, GULP1, CBX4, PRR14L, ARSL, SLC40A1, CIAPIN1, RADX, PRDM1, DUSP10, SFRP1, CLDN4, TMEM178A, FGF8, GPATCH4, CCDC141, FBN1, HELB, ZSCAN2, CALD1, H1-1, PCGF5, CD151, CNTLN, IRX2, SYNE4, P2RY1, SYT4, GABRA3, RAPGEF6, MFAP5, GSTM5, NPAS1, KITLG, NCR2, TRIM50, LACTB, TAOK1, SRGAP2, PDE1B, EPHA2, NLGN1, RIPPLY2, PRSS35, DACT1, H1-3, S100A16, FLRT3, LRRN4, PARP9, ECE2, HOXA1, SYNDIG1L, TANC1, POSTN, MAN1A1, NANOS1, HHLA1, YPEL4, HLA-DQB1, DUSP6, TCEAL2, ANK2, FLRT2, KLF10, PABPC4L, WLS, HIVEP1, PSG5, HSPD1, PLCE1, FOXD3, FZD10, NBPF1, BBS2, MT1HL1, COL8A2, SOCS2, TANC2, CHRNE, PPFIA2, FAM167A, CALCB, BGLAP, RBM24, EPHA7, SOX17, ENC1, ACSM3, MIB2, SRD5A3, ALDH1A3, MS4A1, RGMB, TSPAN12, DIP2B, PTGIS, GTF2A1, ACKR3, ACAP1, TNNC1, LRIF1, RBM46, POPDC3, LRRFIP2, LEF1, FOXP4, NBEA, LIFR, WAC, DYNC2I1, FA2H, ZNF385B, RAB30, CAPRIN2, IPO11, SNX10, TNFRSF11B, ZIC1, RIGI, PCDHB5, GATA3, PRTG, PDK1, NRP1, MAP3K3, LILRB3, INSIG1, LRRC3B, MCTP1, DOCK8, IGFBP6, SP8, STC2, NPY1R, AMDHD1, SPAG1, LRRC34, NPAS4, LIPA, ALDH6A1, VIL1, GPRASP3, CYP1B1, PLD5, OXCT1, ZNF585A, ANXA9, HS3ST3B1, RHOF, EGR1, NEDD9, CCDC32, EGR3, MNX1, RETREG1, GLT1D1, RC3H1, SERPINE2, SORBS2, EOMES, CDH2, IGFBP7, MICAL2, NLRP2, TAF13, ADORA2B, IRX1, SP3, PDLIM3, ZNF562, SERPINB9, VIM, CCDC125, EPB41L3, PNPO, ADAMTS1, CLEC10A, THEM4, RASSF2, PCDH10, PRSS1, ST8SIA4, MAP3K5, NPY5R, NHLH2, TWIST2, ACSL1, SLC1A4, HIC2, SLC5A3, SMARCA2, LRRC37A2, FANCB, APOB, GALNS, FAAH, DHRS2, HNMT, MT1E, ARSB, FN1, TNMD, ITPRIPL2, SLC4A4, CAMK2D, PPIL2, TEX12, TMEM268, CLN8, CLDN1, NRXN1, IQGAP2, CAMK2N1, DPP4, SLC39A8, EGR2, TTC39C, PPM1L, NAAA, EVI5, FBN2, RNF5, WDR72, SMPDL3B, KLF9, NT5E, SNCAIP, NAIP, NIPA1, ELOVL2, MTLN, PALLD, VPS26A, POTED, DLC1, TNRC6C, CALB1, NPPB, ICA1L, ATP1A2, H1-2, ANKRD1, LARP6, DAB2, MRAP2, BBS1, SOCS3, PRUNE2, ORMDL1, WDR37, THBS1, TRIB1, ZNF600, KRT17, TRIB2, LRFN5, CLINT1, EIF2AK4, TM4SF18, FOXQ1, TJAP1, CALCR, KIZ, NKX3-1, GRHL3, CLK3, VPS13C, DNAJA4, ARL17B, PRICKLE1, ARID1B, CHD6, EHHADH, COX6A1, LRRTM1, LDLR, INTS7, TLN1, ZC3H13, MT1M, SPOCK3, ADCY1, NGDN, PENK, S1PR3, ITGA4, BRWD1, GNG7, CRYZ, RAPGEF5, ADAMTS9, PARVA, LAMC2, HFE, SEMA5A, CHCHD2, MAMSTR, AMOTL2, GNG2, TMEM131, TNFRSF11A, CPS1, RIT2, COL28A1, LGR5, GATM, UPP1, ZNF41, KLK5, NUDT12, LPGAT1, VN1R3, RNF185, TAFA5, CXCL16, SEC24D, ACOXL, TRIM61, HPS1, NCKIPSD, ZNF703, CSE1L, TFPI, P3H2, RAD52, SVIP, PTGR3, TMEFF2, CDC42EP3, KMT2A, USP40, PCDH8, SNTG1, TRIM4, CLDN11, SPIN3, SMTNL2, C5, MCF2L, DOP1B, MRPL43, HOXC6, RHBDL2, GASK1B, ZNF440, BID, FOS, RBM47, CCDC81, COLEC12, LPAR6, MIXL1, MAP1B, PTPN7, SP5, ORMDL3, ME1, BNIPL, FZD2, INHBE, SQLE, MAFF, PCDH20, NF1, GABRA5, KCNJ6, CCDC80, NR3C1, ZNF503, TMEM132D, DCBLD1, FAM184A, MT1H, RANBP17, TRIM36, THSD7A, NFE2L3, GATA6, HIF3A, ZKSCAN7, IGFBP5, GPR107, ALDOB, PROK2, ZNF594, IFITM2, PCSK9, TSPYL5, ODAD2, MTCP1, AIFM2, RYR2, ZMYM6, UNC5D, CLGN, TRIB3, JUN, NID2, RUNDC3B, TNFRSF10C, TNIK, B4GALT1, ZNF483, PRSS2, EPHA4, NIBAN1, CEP19, CEACAM1, COL4A3, ZKSCAN8, TTC21A, HEATR1, RIF1, REL, PLCXD3, RPL31, GSTM3, RBP1, TIMP4, BST1, KLK8, KCNRG, DMC1, CYBRD1, CRYBB1, PSD3, ABCB10, ARHGAP28, LIX1L, RLN2, ARRDC4, ALKBH3, PLAAT1, CACNA1E, CCKBR, PPFIBP1, ZNF470, ADAM28, CASP8, DOK1, MAF, TNRC6A, ARX, CHAC1, GABBR2, PTGR1, CLIC6, RASD1, OCA2, FNDC3B, LEMD1, RELN, PIP5K1A, SLCO1A2, MSRB3, LPL, GIPC2, PNMA2, S100A14, STMN2, IFIT5, SLC24A3, ECM1, CDH11, NOL10, TTLL3, LTC4S, STON1, BEX5, MBD5, MACROH2A1, SLC12A1, CHAF1A, PLEKHB1, SYT1, ADAM19, CPEB2, FOXA2, SUSD4, RCOR3, NR2F1, RPGRIP1L, MOCOS, CRTC3, KLF5, ZNF677, PON3, MAGI3, APBB2, MPPED2, DTX3L, ERBB4, THADA, DSEL, TRPA1, SMIM43, MYL7, KCNK17, PIK3R1, KYNU, GJA3, RWDD2B, ITGB6, ERAP1, RAB2A, INSR, UGT2B28, CTU2, SLC7A6, APOA2, GNB4, LYPD3, ATN1, TFR2, POMZP3, WWTR1, CTSK, MAGEH1, C3orf70, SEMA6B, SERPINE1, FZD1, GAD1, GDF15, SLC10A4, LARGE1, TSC22D3, DNAJC15, SCLT1, IKZF2, TTC17, DESI2, RETREG2, SLC22A3, DDHD1, PLSCR1, SUCLG2, C6orf163, ZNF678, MME, FGD2, TMEM59L, KLF8, BMP2, FOXR2, TRPV3, QKI, BIVM, FABP7, LAMA5, ALDH1A2, WIF1, TUG1, NUP98, PIF1, SP110, PHLDB2, MXRA5, ANKRD18A, PRKCH, SLC39A7, TTC23, ECSCR, TMEM259, HLA-DOA, ZNF681, PCDHB15, HTR2C, NPFFR2, EPSTI1, TMEM132B, ZBED8, HEATR5B, IFITM3, SAMTOR, DKK1, PIK3AP1, PLIN4, NR4A2, PTGER4, SYK, SAMD3, APOC1, ZNF132, PDE4B, CR1L, OLR1, MUC4, URB1, IL1B, CXCL11, SHANK1, PHKB, HAS2, PKLR, GPR37, CCSAP, CHODL, COL3A1, PITX2, IFI16, MT1G, FAM149A, ZNF516, SRCAP, CCDC40, ABHD12B, DDR2, GLMN, TMT1A, KDR, EIF4E3, HPGD, ZNF85, TRMT10A, CR1, SPIRE1, GAB2, PPP1R3B, PCNT, SLC25A46, MYBL1, SYCE3, SLC5A9, ZSWIM7, ANKH, CST3, NR2F2, GATA4, CRYBB2, LUM, FILIP1, GSDMB, ACTA1, SLC25A43, UBE2J1, TERF2, COL23A1, CABP7, CCDC89, PDGFRA, MCPH1, PCDHAC2, USP3, ERC1, CNIH3, RBMS3, NTM, CD44, TUSC1, FZD8, CPT1C, MED31, ICE2, AQP2, LDB3, OTUD4, MIPOL1, ZC3HAV1, SLC13A4, GAL, LDHD, ADIG, MACF1, PHF2, VN1R1, HS3ST3A1, LMCD1, SLFN13, WIPF1, FAM110C, SHANK2, RFLNB, RBM45, ADAMTS5, TAF8, JAKMIP2, CXCR2, GRID2, VWDE, EPN3, PDZK1, KCNJ16, FSD1L, KIF6, FAM227B, CD177, SLC15A4, ARK2C, MED27, HSD17B4, TCERG1L, ZNF519, IAH1, FAM13C, FGG, SRSF12, RFX3, NMI, SAMD13, GALNT15, ZNF493, SAMHD1, TTN, RAP1A, ABCA7, KCNE3, DUSP4, GPR22, RHOBTB3, KLK10, CNOT4, CXCL14

Column: gmb-35-3-693-suppl1.xls-genes_differential_expressed-Unnamed_53
Caption: derived from the same laboratory and donor animals of the same sex (Table 1). **Table S1 (Supplementary material)**
Genes (770): DEMA1, ZNF585A, CA8, ZNF493, DTX3L, RNF168, BCL10, RXYLT1, SLFN12, LXN, VEGFC, ZNF519, CHP2, CCDC169, H1-3, BEX5, NBEA, RPGRIP1L, RLN2, DYNLT3, ICA1, PTH1R, PLAGL1, PRKCB, MAFF, ANKRD36B, RASSF2, GPATCH2, VN1R1, TSPYL5, ZIC1, DIDO1, PARD6B, STYXL1, ZNF257, TRIM61, CACNB4, HSPG2, NAALAD2, BANP, TNIK, HIF3A, SMAD7, SCLT1, ST8SIA4, QNG1, B4GALT1, RAPGEF2, ZNF516, GOLIM4, CLDN4, GABRB2, PEX6, C1orf116, TRIM4, ANKEF1, ZNF594, ALKBH3, NNMT, APOBEC3B, HLA-C, SCUBE2, ZBED8, RWDD2B, C1QTNF4, TFAP2A, SOCS2, BCL2L2, PRKAA2, ST8SIA3, MYADML2, C6, DYDC2, PM20D2, RNF182, RIMKLB, PATJ, NOVA1, TCERG1, LDAH, HTR2C, CAMKK1, UNC80, ADPRH, SLC12A1, CDK5RAP2, CTNND2, EREG, CRISP2, WNT7B, SP110, ARX, ZNF560, PSPH, MSRB3, SMPDL3B, LRRC3B, MACF1, SLC6A6, CSNK1D, CLIC2, PARD6G, IZUMO2, ZSWIM7, SRGAP3, NPFFR2, PTEN, DCX, SFXN3, NAPB, LHX2, BIVM, ZNF514, THEM4, DUSP1, CLEC4D, SLITRK1, NAV3, CHCHD2, LNX1, SNTG1, HAPSTR1, SLC16A6, TMC5, TBC1D23, ARL17B, SLITRK6, SLC15A4, SPACA6, AKAP7, MOSMO, MT1G, ZNF678, EGFL6, F2RL2, TNFAIP3, RAB39B, NLGN2, SLC47A2, CBX4, LPCAT4, HTR7, PCSK9, COL6A2, RPS23, SRSF11, SSH1, NLRP7, MYL4, NIBAN1, ALX1, ECE2, PDE4B, ZEB1, SLC30A1, QKI, MAF, RBM46, KANSL1, CHAC1, ZNF385B, LARGE1, TTYH2, KLHL13, PF4, FGF19, CASP10, IPO11, FEZ1, ZNF277, SLC18A2, SYNE4, STC2, ELAVL4, IRX5, NTS, LRRC37A2, NOL10, DENND5B, WDR37, CHI3L2, MIA2, ZNF738, INHBA, CNIH3, EIF2AK1, NQO2, GIPC2, SYNDIG1L, CBX7, DESI2, ATF3, EPC1, ZNF681, IFITM2, AMPD3, APOA2, CFAP206, REV3L, LUZP2, HSDL2, LRRFIP1, HERC1, CHURC1, RTP3, LRAT, SCG2, VAV1, RADX, SLC25A27, MT1M, PRMT2IP, FIP1L1, MT1E, MAP3K20, PROK2, CFTR, HHEX, PERP, MTLN, EGR3, LCA5, WDR4, SEMA6D, PTGER4, RAPGEF5, CLK4, RETREG2, RBM47, MORF4L2, ZKSCAN8, VWA5B2, RARRES1, APOBEC3G, SUCLG2, SLC1A4, COL6A3, NKTR, IKZF2, LGR5, CUZD1, PXDC1, SAMD12, RAPGEF6, PSMB9, CST1, MIPOL1, HAPLN1, FAM43A, DND1, PDE5A, UACA, POTED, RMI2, PLA2G2A, ZC4H2, PPBP, CLTC, NUP98, FOS, ZNF85, RGS12, EMP1, ABHD12, PSD3, TSKS, FOXG1, NR3C1, LYPD3, SNCA, ETV1, BNIPL, ARL17A, AP5M1, HEATR5B, CHLSN, ZNF667, GRM8, TRIM9, RAB30, AMDHD1, TAFA5, TGFBI, ZNF229, GSTM3, KLF10, C1RL, GADD45B, YWHAH, PDGFRA, CDC42EP4, CNN1, TTC39B, H1-1, SDCCAG8, SQSTM1, MRPS18C, PLA2G4C, FBXL20, SFT2D1, PXK, ZNF283, SLC9C2, IRX3, H2AC25, RIT2, ZNF680, PLD6, ETNK1, REEP3, EPB41L3, NLRP2, CXCL5, TMEM88, SOHLH2, ZNF572, NEDD4L, RIF1, AGO4, PRTG, OCA2, EPHA7, KLF13, ITGB1BP1, EDN1, ELMO1, TNFSF11, HEATR1, NRP2, STMP1, LRRC75A, TMEM51, LIAT1, ADA2, PPIL3, GK, XG, MCEE, AHRR, MORN4, KANSL1L, SRSF12, PCMTD1, TYW3, POU2F3, CREBRF, PRRG2, MAP2, CEP19, TMEM25, PLAAT4, DLK1, GABBR2, SEMA5A, NAAA, TMEM132D, ARRB1, PIK3AP1, SMN1, APBB2, PDE1B, A1CF, TMEFF2, GAS1, KDM7A, FZD1, MRPL39, CCDC22, TAAR9, EGR1, CORIN, GCLM, TCERG1L, ADM, GAS7, REPS2, BGLAP, NANOS1, ATXN2L, STXBP6, SRGAP1, CNGA1, TICRR, SHLD1, ADRA2A, FOXD3, PSMB8, JUN, DNAJC15, CTHRC1, ISL1, CHRNE, LRRC34, RCOR3, DHRS2, LILRB3, CBR1, PLD5, FOXC1, HS3ST5, CD44, TNFRSF11A, GASK1B, DPPA5, PAK5, HIP1, SLC22A3, LPAR6, FAAH, INSIG1, C7orf57, ZNF300, RGS7, BBS1, TNC, KIZ, PNPO, RGS10, MMP1, PALM2AKAP2, PDCD4, MBD5, HERC3, CTSF, ZXDC, TKT, MAN1C1, SERPINB9, DOCK4, HDDC2, NAIP, SLC39A4, EWSR1, NT5E, HSD3B7, STT3B, MAMSTR, CNTLN, PAX6, LDLR, ZNF440, CXCL8, POU2F1, SCN4B, IKBIP, HS3ST3B1, FAP, NRXN1, NAPEPLD, DGKE, DOCK1, CRYZ, FLRT3, FGF4, OSBPL1A, TCEAL2, NUDT14, SLC7A6, MPC1, TOR1AIP1, CACNB2, MRPL43, SMTNL2, KAT2B, TMEM43, CEP85L, WIF1, VPS13C, COL8A2, FBP1, POF1B, ZNF829, EPSTI1, CLGN, MAP1LC3C, CABYR, TUSC1, HIVEP1, BUB1, GEMIN8, EIF2AK4, CCDC80, SYCP2L, ZNF608, ZC3HAV1, SCIN, ZNF382, STMN2, FOXO3, IRX1, RIGI, MTBP, CCDC54, MACC1, ZNF28, SNX10, HS3ST4, KBTBD7, TNRC6A, EGR4, GNAS, FAT2, GABRA5, PLEKHA6, NKAIN4, RAI1, GLT1D1, HAS1, PIGZ, TPD52, USP3, ZNF529, PRICKLE1, WNT5A, DNASE1, GK3, MTERF4, SEC24D, RNF112, SYN2, GRIK2, PTCH1, WWTR1, PDHA1, EDNRA, PAGE5, NOS1, CMPK2, MPPED2, PON3, RGS1, TRPV3, UBE2J1, DMC1, FABP7, FCAR, HMGA2, FZD8, DEPTOR, EDNRB, SLFN13, OXCT1, CASP8, DOCK11, TNFRSF25, SPIN3, EPHA4, COX6A1, TTN, CYP1B1, GAD1, CIAPIN1, PIF1, CCDC42, ATF7IP, HSPB2, SCNN1G, POPDC3, CFAP97, RPS6KA2, PPFIA4, SOS1, ZNF483, FZD10, GPR83, ASAP2, CR1L, ADIG, TWIST2, ADGRE2, NRP1, LUM, MCCC2, ANKRD7, CISD2, IRX2, AKR1C2, IFIT5, HDLBP, SHF, NMT2, TASOR, SP3, PPIL2, CTSK, KIF6, RHOB, SYNPO2, PDE11A, ZNF578, SLC4A4, C3orf70, CST2, ZNF732, MXD1, CRYBB2, RGMB, DCP2, ZNF506, PAH, IGSF5, NGDN, ZNF208, ACSM2A, MYL7, PCDHB10, SRSF6, ALDOB, CALCB, TTC36, INHBE, USP51, ZBTB10, CCDC125, KRAS, ELAC1, TMT1A, SMIM43, KLF9, RASSF4, NCR1, EHHADH, TIMM17A, PCGF5, RBKS, ADORA2B, TDRD12, BST1, SERTAD4, ENTPD4, CXCL1, RIPPLY2, MEGF8, NEXN, QPCT, KLF5, SORBS2, PCDHB5, MCTP1, TTC32, S100A6, RBL1, ZNF41, EFCAB6, PCBD2, FRAS1, SPIRE1, SMARCA2, TSPAN11, LRPPRC, LOX, SAR1A, EIF4E3, AJAP1, KLF8, SLC38A10, MAP3K5, IGFBP7, ANTXR1, CLINT1, MAGEH1, MTMR3, DICER1, SYK, ITM2A, CD1C, ZNF503, GALNS, XPNPEP3, HERC4, NALCN, MKLN1, BDNF, CSKMT, SVIP, ACTR6, RHOF, NR2F2, PGAP4, ADCY1, FAT3, RPP30, DOCK9, ADGRL4, PAPPA, PARM1, SMAD3, KCNK17, ANKH, SAMHD1, TRIB1, IGL, NBPF3, ECHDC3, NDUFS4, NR4A2, ELAC2, NFE2L3, MED31, THBS1, COPZ2, LHX8, ZNF836, ZBTB20, CASTOR1, AHI1, P2RY2, EPN3, SRGN, WAC, CNTN1, CHAF1A, FAM110C, KLHL15, SLC16A14, ZNF280B, CST4, IAH1, PTX3, KLHL24, SYN3, HLA-DQB1, ZNF562, CER1, PPP1R16B, COL3A1, TRAF1, SPAG1, RERE, CCNE2, FAM171A2, TFPI, ZKSCAN7, PCDH8, ANKRD1, PIAS2, CBLB, TMEM220, GSAP, CFAP410, SAMD13, TERF2, ABCA7, COA1, POSTN, WFIKKN2, RBM14, KLKB1, DLX2, PTGS2, ITIH2, ALS2CL, SNAI2, SLC35D3, SP8, SLITRK4, IFI16, NDUFB6, GLB1L3, NMI, FEZF2, EGLN1, ZNF107, COMMD10, LIX1, TTR, SH3BP2, SERPINB8, ZSCAN2, STYK1
